Paper: PMC6756228
Gene lists read by software from the paper's tables and supplementary files (Rummagene). Names were converted to human gene symbols, whatever the organism studied; row order is not kept.

Column: 41388_2019_702_MOESM1_ESM.docx-0-Gene_name
Caption: Library (Roche Diagnostics, Indianapolis, IN, USA). The designed primer sequences are indicated in the **Supplementary Materials**  Supplementary Materials and Methods
Genes (8): SOX2, DUSP1, NOTCH3, ALDH1A1, DUSP4, GAPDH, KRT7, NOXO1
